Paper: PMC5567338
Source: Rummagene, which extracts columns of genes from supplementary tables. Genes are given as human symbols even where the study used another organism, and not in the table's order.

Column: 41598_2017_8738_MOESM8_ESM.xls-Sheet1-Unnamed_1
Caption: motility group, while 95 lncRNAs and 309 mRNAs were down-regulated (Supplementary Tables S7 and **S8**)  Table S8
Genes (385): ABCC4 ABCG1 ABTB1 ADAM32 AHCYL2 AHI1 AK5 AKAP14 ALDH2 AMN1 ANKLE2 ANKMY1 ANKRD22 ANKS3 ANLN APBB1IP ARHGAP35 ARID2 ASMTL ATG13 ATP10A ATP5F1A ATP6V0E1 ATP6V1H ATXN10 B9D1 BBS4 BCAS2 BCO2 BID BIRC6 BLOC1S2 BSDC1 BTBD2 C1GALT1C1 C1QB C1QTNF7 CABIN1 CACNB2 CADM1 CALR3 CAMK4 CAMTA1 CANX CARD11 CCDC121 CCDC141 CCDC40 CCP110 CD320 CDC14B CDC37L1 CDK13 CENPQ CEP20 CEP57L1 CFAP45 CHMP1A CHRNA1 CIAO2B CIB2 CIP2A CKAP2 CKS2 CLEC16A CLXN CNOT6 CNPPD1 COL8A2 COX7A2L CREBBP CSK CUEDC2 CUTA CYB561A3 CYB5R2 CYFIP1 CYP26A1 DCAKD DCTD DCTN2 DDB2 DDX55 DDX59 DEUP1 DGKH DHX35 DICER1 DNAJA1 DNAJC12 DNAJC19 DNM1 DOHH DPYSL4 DRC5 DSEL DYNLL2 DYNLT2B EBAG9 EEA1 EFHB EFR3B EMC6 EMCN EME1 ENDOD1 ENSA EPRS1 EPS15L1 EVI5L EWSR1 FA2H FABP3 FAM204A FBRSL1 FBXO16 FBXO39 FBXO47 FBXO48 FERMT1 FIBIN FKTN FRA10AC1 FSD1L FUNDC2 FURIN FZD2 GABRA5 GAMT GC GLB1 GOT2 GPAT4 GPR158 GPR85 GRK5 GRM8 GTF2A2 GTF2IRD1 HADH HDAC11 HDX HEBP2 HERPUD2 HIBCH HIPK1 HJURP HLF HMG20A HNRNPAB HORMAD1 HSBP1 HSD11B1L HYDIN HYI IFT22 IFT54 IFT56 IFT88 IGFN1 IKBIP IL34 INPP5A INSIG1 INTS12 ISLR2 JMJD6 JPT1 KCNA1 KDM4C KIAA0040 KIAA1217 KIF5C KIRREL3 KLF12 KLHDC3 KLHL21 KNDC1 KYAT3 LAMA5 LATS1 LEKR1 LIG4 LRP2 LRRC70 LUC7L MAP1LC3B MAP4K5 MAPKAPK3 MARVELD3 MCCC2 MCM2 MED23 MED31 METTL27 MFN2 MICU1 MKI67 MMGT1 MPPED1 MRPL57 MRPS2 MRPS35 MRTFA MSTO1 MT4 MTMR7 MTRF1 MUC16 NAA38 NAP1L1 NBN NCAPD3 NDE1 NDST3 NEK5 NEK6 NENF NFIX NFX1 NKTR NLGN3 NOL8 NONO NPEPL1 NSD2 NSD3 NT5E NUP133 NUP210L OAF OAZ2 OCRL OSBPL2 OSGEPL1 OSMR PA2G4 PABPC4 PACSIN2 PAK1 PANK1 PAPLN PCF11 PCGF3 PDGFRL PDPR PDRG1 PDS5A PEBP1 PECAM1 PFDN1 PFKFB2 PIAS4 PIBF1 PIDD1 PIGF PIK3CG PIMREG PLXNB2 PNRC1 PODN POGZ POMP POPDC1 PPP1R9A PPP2R2C PPP2R5C PRDM10 PRKAA1 PRR5 PRRC2B PSMB7 PUM2 RAB10 RAB3C RALGAPA1 RASAL2 RBM22 RBM26 RCAN2 RCC2 RDH12 RFFL RFT1 RHBDF2 RIN3 RMDN1 RPH3AL RPL14 RPL35A RPS14 RPS29 RPS6KA2 RPS6KA6 RPS6KC1 RPS8 RPUSD1 RUMY1 SAFB2 SCUBE2 SDHB SEC16A SENP7 SENP8 SF3B1 SFT2D1 SGCE SGF29 SGK3 SH3RF1 SLC25A22 SLC25A25 SLC25A6 SLC26A7 SLC30A9 SLC35E1 SLC38A6 SLC7A14 SMC5 SMPD3 SNX16 SORD SOX6 SPAG5 SPATA20 SPCS3 SPDYA SPG11 SRPRA SRRM1 ST8SIA3 STAM STK31 STMN4 STOM STRIP2 STT3B SYNJ2BP SYNPO2L TADA3 TAF1D TAF4B TAGAP TDRD1 TMBIM1 TMED10 TMEM167A TMEM171 TMEM185A TMEM50A TMEM63A TRAK2 TRIM36 TRIM63 TRIP4 TSLIG1 TSLIG3A TSNAX TTC32 TTF2 TTI2 TTL TTLL2 TXLNA TXN TXNDC12 TXNDC9 UBASH3B UNC79 UQCRFS1 USP30 VCAN VCPKMT VPS50 WDR47 ZBTB45 ZC3H12C ZCCHC10 ZCCHC2 ZDHHC15 ZMYND12 ZNF236 ZNF319 ZNF536 ZW10

Column: 41598_2017_8738_MOESM5_ESM.xls-sheet1-Unnamed_3
Caption: loci were transcribed near (<100 kb) their protein-coding neighbors, 1,895 in total (Supplementary Table **S5**)  Table S5
Genes (1089): ABCA4 ABCC4 ABCC8 ABCD3 ABLIM1 ABTB1 ACADL ACBD6 ACSS3 ADAM9 ADAMTS10 ADAMTS6 ADARB2 ADGRB1 ADGRB2 ADGRL3 ADRA1B AEN AFTPH AGBL4 AGGF1 AGO1 AGO3 AGPAT3 AGTPBP1 AHI1 AK5 ALK AMACR AMER1 AMER3 AMFR ANGPTL5 ANK2 ANKDD1A ANKIB1 ANKRD10 ANTXR2 AP1AR AP1S3 APC API5 AQP7 AQR AREG ARF1 ARFGAP3 ARHGAP11A ARHGAP21 ARHGAP42 ARHGEF17 ARHGEF4 ARID1B ARID2 ARID5B ARK2C ARNT2 ARPP21 ARRDC3 ARSI ART4 ASAP1 ASAP3 ASB1 ASB5 ASNSD1 ASPNAT ATCAY ATOH1 ATP13A3 ATP2A2 ATP2B2 ATP6V1C1 ATP8B1 ATP9B AUTS2 AXIN1 AZI2 AZIN1 B3GALT1 B9D1 BAIAP2L1 BAK1 BARX1 BAZ1A BAZ1B BBS12 BBX BCAS3 BCKDHB BCL9L BCLAF1 BEND2 BFAR BFSP2 BHLHA15 BHLHE40 BIRC6 BMF BNIP3 BRF1 BRINP3 BRSK2 BRWD1 BTAF1 BTBD1 BUB1 C2CD3 C4BPA CA8 CACNA1E CACNA1G CACNA2D3 CACNG3 CADPS2 CALCA CALCOCO2 CAMK2G CAMSAP1 CAMSAP2 CAMTA1 CAND1 CANX CAPN15 CARF CARS2 CARTPT CASR CBX1 CCDC112 CCDC28A CCDC71L CCDC85C CCDC88A CCNY CCNYL1 CCR7 CD101 CD180 CD2 CD40 CD82 CD83 CDC42BPB CDH8 CDHR3 CDK1 CDK13 CDK17 CDK5RAP2 CDK6 CDKL5 CELF4 CEP170 CEP57 CERK CFAP263 CHD7 CHL1 CHN2 CHORDC1 CHP1 CHRNA5 CHST15 CIDEA CITED4 CLIP1 CLSTN1 CLVS1 CNGB3 CNOT6 CNTN2 CNTN4 CNTNAP2 COIL COL14A1 COL5A2 COMMD9 COPG1 CORIN COX10 CPLX2 CPNE4 CPS1 CRK CRPPA CRTC1 CRY2 CSGALNACT1 CSMD1 CSNK1G1 CSRNP3 CTDSPL2 CTIF CTNND1 CTNND2 CTPS1 CTR9 CTSB CTTNBP2 CUL4B CWC25 CWF19L2 CXCR4 CYB5R3 CYP2D6 CYP3A4 CYP7B1 CYRIA DAB2IP DACH1 DACH2 DBX2 DCAF17 DCAF5 DCAF6 DCN DCP1A DCP2 DCTD DDHD1 DDO DDRGK1 DEGS1 DENND6A DENR DEPDC7 DGKI DHRS12 DHRS3 DHX37 DHX8 DIRAS2 DISC1 DISP1 DISP2 DISP3 DLC1 DLG2 DLGAP4 DLL1 DLL4 DMRT3 DMXL2 DNA2 DNAJC12 DNAJC13 DNAJC6 DNER DNM1 DOCK11 DOCK3 DOP1B DPP6 DPYSL2 DRC7 DRG1 DSC2 DSCAM DSEL DST DSTN DTNA DTX2 DUSP11 DYRK2 EAPP EBF1 ECD ECI2 EDEM1 EDEM2 EEPD1 EFCAB5 EGFL7 EGFR EGLN3 EHF EIF4E2 ELAVL2 ELFN1 ELOA EMILIN2 EMX2 ENTPD1 EOMES EPB41L4A EPC1 EPHB2 EPHB3 EPS15 EPYC ERBB4 ERCC3 ERCC4 ETF1 ETS1 ETS2 EXOC3 EXOSC9 EXT2 EYA3 EYA4 F11 FAF1 FAM107A FAM133B FAM13C FAM169A FAM174A FAM204A FAM234A FAM81B FANCM FAR2 FARP2 FBLN2 FBN2 FBP1 FBRSL1 FBXO3 FBXO42 FBXW4 FBXW7 FEZF1 FGD5 FGF14 FGF18 FGFRL1 FICD FLVCR1 FNBP1 FOCAD FOS FOXA1 FOXB1 FOXI3 FOXP2 FRAS1 FRG1 FRMD5 FRMPD4 FSTL4 FZD4 G2E3 GAB3 GABARAPL1 GABRA3 GABRA5 GABRG3 GABRP GABRR2 GALNT7 GALNT9 GAN GAP43 GCC2 GDAP1 GFRA4 GGPS1 GHRL GIMAP5 GJA1 GLUD1 GMNN GNAT1 GNE GNG12 GOLGA4 GOLM2 GORAB GPC5 GPCPD1 GPN1 GPR12 GPR155 GPR176 GPR18 GPR180 GPR183 GPR20 GPR37 GPX8 GRAMD1B GRAMD1C GRHL3 GRID2 GRIN2B GRIP1 GRIP2 GRM3 GRPEL1 GSAP GSE1 GTF2A1 GTF2H1 GTF2H4 GTF2I GTF3C6 GTPBP8 GTSE1 GUCA2A GYG1 HACD2 HADH HAPLN1 HDAC11 HEBP2 HEMK2 HIC2 HIPK2 HIVEP1 HLCS HMGB2 HMMR HNF1A HNMT HNRNPM HPCAL1 HS3ST4 HS3ST5 HS6ST3 HSP90AA1 HSPA14 HSPB1 HSPB2 HSPB7 HYCC1 IBTK ICE2 ID4 IFRD1 IFT81 IGSF11 IL17REL IL1RAPL1 ING2 INPP4A INPP5A IPMK IPO5 IPO7 IQGAP1 IRAG1 IRAK1BP1 IRF2 IRX2 IRX4 IRX5 ITGAV ITGB1 ITGB1BP2 ITM2A ITPK1 JADE1 JAG2 JAK2 JARID2 JAZF1 JPH2 KANK1 KATNAL1 KCNH7 KCNK1 KCNK12 KCNK13 KCNK18 KCNK2 KCNRG KCTD8 KDM2B KDM3B KDM6A KHDRBS2 KIDINS220 KIF23 KIF26A KIF26B KIF2C KIF5B KIRREL3 KLF12 KLHDC7A KLHL1 KLHL22 KMT2C KPNA3 KPNA7 KRAS KRT12 KYNU LACTB LACTBL1 LAMA3 LARGE1 LARP4 LASP1 LDB1 LDLRAD3 LEMD2 LEPR LIFR LIMA1 LIMK1 LIN54 LINGO1 LINGO2 LIX1 LMAN2 LMNB2 LMX1B LNPEP LPCAT2 LPGAT1 LPIN1 LPXN LRATD2 LRCH3 LRFN2 LRP1B LRP8 LRRC70 LRRC9 LY96 LYZ MAD1L1 MAGI1 MAGI2 MAML2 MAN2C1 MAP2K5 MAP3K3 MAP3K5 MAP3K7 MAP3K8 MAP4K3 MAPK1 MAPK8IP3 MAPKAPK5 MAPKBP1 MARCO MARK1 MARVELD2 MBNL2 MCL1 MDGA2 ME1 MED4 MEF2B MEIS1 MELK MEP1A METRNL MEX3A MFAP5 MFNG MFSD6 MIA2 MICU2 MID1 MKX MLEC MMACHC MMADHC MMP16 MOCOS MON2 MOSPD1 MOXD1 MPP7 MRPL44 MRPS5 MRPS9 MRTFB MSC MSI1 MSL3 MSRA MTFR1L MTG1 MTHFSD MTNR1B MTX2 MUC16 MXD4 MYC MYCBP2 MYLK MYLK4 MYO16 MYO1E MYO3A MYO3B MYO5A MYO9A MYOF MYOT MYRFL MYT1 MYT1L N4BP2 NAA15 NAA25 NALCN NALF1 NANOG NANP NAP1L1 NCAPD2 NCKAP5 NCOR2 NDFIP2 NDUFA10 NDUFA11 NDUFS6 NECAB1 NECAB2 NECTIN3 NEK2 NELL1 NEO1 NETO2 NFAM1 NFASC NFATC3 NFKB1 NFYA NHS NKAIN4 NKD1 NMUR1 NNT NOC2L NOTCH1 NOVA1 NPAS2 NPAS3 NR4A3 NRCAM NRIP1 NRXN3 NT5DC1 NTRK3 NUDT19 NUF2 NUMA1 NUP214 ODC1 OLA1 OPRL1 OSBPL10 OSBPL9 OSTF1 OTOR OTUD6B OTUD7B OXSR1 PACSIN2 PAH PALLD PANX2 PANX3 PAPSS2 PAQR3 PARVA PAX3 PCDH17 PCDH19 PCGF3 PCNX1 PCNX2 PCTP PDE1C PDE4B PDIA4 PDIA5 PDK1 PDP1 PDSS2 PDXDC1 PDZD8 PERP PEX12 PEX5L PFN2 PGM2 PHACTR4 PHC3 PHEX PHF21B PIAS2 PICALM PIGG PIK3AP1 PIK3C3 PIK3IP1 PIK3R1 PIP5K1B PKP4 PLA1A PLA2G12A PLCB1 PLD5 PLEKHB2 PLEKHH2 PLEKHM3 PLLP PLXNA1 PLXNB1 PM20D1 PM20D2 PMFBP1 PNRC1 POC1A POGLUT1 POLB POLR2D POLR3B POT1 POU3F1 PPARGC1A PPEF1 PPIF PPM1K PPP1CB PPP1R13B PPP1R21 PPP2CA PPP2CB PPP3R1 PPP4R3A PPP6R3 PPTC7 PRDM2 PRDM6 PRKCE PRLR PROM1 PRORP PRR5 PRSS12 PSD3 PSMD14 PSMD6 PTCHD1 PTER PTHLH PTMA PTPDC1 PTPN1 PTPRG PTPRK QKI QTMAN R3HDM1 RAB11FIP2 RAB2A RAB38 RAB3GAP2 RAB3IP RABEP1 RAC1 RAD21 RALB RALBP1 RALGDS RALY RAP1GDS1 RAP2A RAPGEF1 RAPGEF2 RAPH1 RASAL2 RASEF RASGRF2 RASSF8 RB1CC1 RBBP8 RBFOX2 RBMS1 RCN2 RCOR3 REEP3 REL RERE REXO2 RFC4 RFX2 RFX8 RFXAP RGS22 RGS3 RGS6 RGS7 RHBG RHOT2 RHOXF1 RHPN1 RIN2 RNASET2 RND3 RNF111 RNF150 RNF152 RNF38 RORA RP2 RPAP2 RPL8 RPS2 RPS6KA1 RPS6KA6 RPS8 RRAS2 RREB1 RSBN1L RSPO2 RTKN2 RUNX1T1 RXRA SACK1F SALL3 SAMD12 SATB1 SCAF11 SCCPDH SCD SDR16C5 SEC14L1 SEC23IP SEMA6A SEMA6D SENP2 SEPTIN8 SESN1 SETD1B SFT2D2 SGCZ SGMS2 SGO2 SGSM2 SH2D1B SH2D4B SH3BGRL SHANK3 SHF SHISA9 SIAH1 SIL1 SIPA1L2 SLAIN2 SLC10A7 SLC13A1 SLC14A2 SLC1A7 SLC20A2 SLC24A3 SLC24A4 SLC25A48 SLC28A3 SLC2A5 SLC34A2 SLC35B3 SLC35F1 SLC35F2 SLC35F4 SLC36A4 SLC38A2 SLC38A3 SLC45A4 SLC4A7 SLC7A5 SLC9A7 SLC9A8 SLCO4A1 SLIT3 SMAD7 SMARCA1 SMARCA5 SMC3 SMC5 SMC6 SMS SMYD1 SNAP25 SNAP47 SNRK SNTG2 SNX13 SNX18 SNX25 SNX6 SORCS1 SP4 SP5 SPAG4 SPAG6 SPO11 SPOCK3 SPOPL SPPL2B SPTBN1 SPTLC2 SQLE SRFBP1 SRI SRP9 SRPK2 SSH1 SST ST8SIA3 ST8SIA5 STARD13 STARD9 STEAP3 STIM2 STK11 STON1 STON2 STRAP STRIP2 STX11 STXBP4 SUSD3 SV2B SYN2 SYNJ1 SYNJ2 SYPL1 SYT1 SYT14 SYT6 TAB1 TACC3 TAMM41 TBC1D14 TBC1D5 TBL1XR1 TBX18 TBX5 TCF12 TCF3 TDG TDRD3 TEAD1 TENM2 TENM4 TET1 TEX14 TFAP2C TFDP2 THADA THAP11 THAP12 THBS1 THSD7A TJP1 TLE3 TMCC1 TMCC3 TMED5 TMEM117 TMEM120B TMEM121 TMEM132C TMEM132E TMEM18 TMEM186 TMEM52 TMEM65 TMEM67 TMEM86A TMIGD1 TMLHE TMPO TMSB4X TMTC1 TMTC4 TMX1 TNFRSF19 TNFRSF21 TNKS TNNI1 TOM1 TOP2B TOX TP53RK TPCN2 TPH2 TPP2 TRABD2B TRAPPC8 TRAPPC9 TRHDE TRIB2 TRIM29 TRMT44 TRPC6 TRPM3 TRPS1 TSC22D1 TSNARE1 TSPAN4 TSPAN5 TSPO2 TSPOAP1 TTC13 TTC17 TTC28 TTC29 TTC8 TTLL2 TUBB6 TVP23B TXNDC15 UBE2D3 UBE2K UBP1 UBXN2A UCHL5 UCK2 UNC5D UPF2 UPF3B UQCRC1 USP13 USP24 USP45 USP9X UTRN UVSSA VAX1 VCL VEGFA VEGFD VIP VIPAS39 VLDLR VOPP1 VPS37D VRK2 VRK3 VTA1 VWA1 VWA5A WDFY3 WDR33 WDR37 WDR5 WDR7 WDTC1 WHRN WNT11 WNT2 WNT3A WNT7A WNT7B WNT8A WNT8B WWC2 XIRP1 XPO1 XRCC5 YBX3 YDJC YTHDF1 YWHAQ ZBTB1 ZBTB40 ZC3H15 ZFAT ZFC3H1 ZFPM2 ZFX ZFYVE28 ZIC1 ZMAT4 ZMYM4 ZMYND11 ZNF236 ZNF385B ZNF451 ZNF462 ZNF507 ZNF568 ZNF622 ZNF804A ZNF827 ZNG1A

Column: 41598_2017_8738_MOESM5_ESM.xls-sheet1-Unnamed_6
Caption: loci were transcribed near (<100 kb) their protein-coding neighbors, 1,895 in total (Supplementary Table **S5**)  Table S5
Genes (319): AASS ADAM12 ADAM33 ADARB2 AGFG1 AICDA ALX4 AMMECR1L ANAPC4 ANKFN1 ANKRD22 ANKRD34C ANO6 ANXA5 APIP APLP2 ARHGAP12 ARHGAP17 ARHGAP29 ARHGAP8 ARID5B ARL8B ARPC1A ARV1 ATP6V1C1 ATP6V1G1 ATP7B AXIN1 BAALC BACH1 BACH2 BBS10 BCL9 BEST4 BHLHE41 BMI1 BMPR1A BNIP2 BROX C1QB CA2 CA5B CABLES1 CABP1 CAND1 CCDC91 CD2AP CD34 CDH17 CDH22 CDKN2AIP CEBPB CEBPG CENPF CENPK CEP120 CFAP36 CFL2 CFTR CHCHD4 CISD2 CIZ1 CLCN4 CMIP CNOT2 CNP CNRIP1 CNST CNTN5 COA5 COPB1 CPLX2 CRHR2 CST3 CTDSPL CTNNBIP1 CTNND1 CYP3A7 DAP DCTD DERA DHTKD1 DLC1 DMRT1 DMRT2 DMRTB1 DNAJA2 DNMT3A DRC8 DYRK2 EDC4 EED EIF2S3 EIF4E ELFN2 EN1 ENAH ENO1 ENPP6 EPHB2 ERAP1 ESRP2 FAH FAM167A FAT3 FBXO28 FBXO47 FBXO5 FGD3 FGF10 FLI1 FOXF1 FOXN3 FRMD3 FUNDC1 GABRB3 GABRR1 GBGT1 GNB1 GOLM2 GPD1L GPR107 GPR20 GUCA2A HCN4 HDAC2 HMGN5 HSPA14 IFT22 IGSF3 IL13RA1 IMPACT IP6K3 IRX4 JAKMIP3 JDP2 JPH1 KAT7 KCNH1 KCNK18 KCNN2 KDM8 KEL KIF5B KLHL7 LACTBL1 LGALS13 LMTK1 LRP8 LRRFIP2 LY86 MAP4K4 MAP7 MAPK8IP3 MASP1 MBOAT2 MBTPS2 MCF2L2 MCIDAS MED13L MED14 MED27 MEF2D METTL21A MGAT5B MICAL2 MSH6 MTF2 MTNR1B MYB MYO3B NAMPT NFE2L1 NGLY1 NHSL1 NMBR NOL10 NOTCH1 NPTX2 NTMT2 NUDT14 OAT OSMR P2RX7 PACRG PARP1 PATZ1 PDE6D PDP1 PHB1 PIGK PIK3CG PINLYP PLA2G10 PLAU PLPP4 PNPLA4 PNRC1 POLN POU4F2 PPM1H PPP1R17 PRICKLE2 PRR5L PSMC1 PSMG1 PTP4A2 PTP4A3 PTPDC1 PTPN12 PURG RAB11FIP2 RAB18 RAB2A RAB33B RAB3GAP2 RAD23B RAMP3 RASGRP1 RBBP6 RBM19 RBM20 RBM26 RBM43 RCC1 REEP5 REPS1 RGS19 RGS2 RHPN2 RND3 RNF139 RPL23 RPL36 RPS6KA2 RPS8 SALL3 SCFD1 SCML2 SCRG1 SDF2L1 SEMA3B SEMA6D SENP8 SEPTIN8 SFPQ SGPP2 SHB SIN3A SIPA1L1 SLC18A2 SLC24A5 SLC26A7 SLC26A9 SLC28A2 SLC2A10 SLC30A1 SLC30A8 SLC35F1 SLC38A1 SLC38A4 SLC40A1 SLC9A7 SLCO3A1 SLN SMARCAD1 SPATA20 SPPL3 SPRYD7 SSC4D ST8SIA5 STEAP4 STON2 STX12 SUPT4H1 SVOP SYCE3 SYN2 SYNGR1 SYPL1 TAF1B TBC1D19 TBL3 TBX22 TCTN1 TEKT3 TGIF2 TLR7 TMC2 TMEM161A TNFAIP3 TNFRSF11B TRAPPC8 TRAT1 TRH TRIM2 TRIP12 TSPAN18 TTC13 TUBGCP5 UBE2L3 UGGT2 UHRF2 USO1 UVRAG VPS13D VWA8 WASF3 WDR20 WDR81 WNT11 WNT4 WNT5A XPO6 YPEL1 ZBTB7C ZEB2 ZNF280D ZNF516
